Source: Rummagene, which extracts columns of genes from supplementary tables. Genes are given as human symbols even where the study used another organism, and not in the table's order.

Genes (1024): STOML3, VWA3B, GGT6, MUSK, BRINP1, SKA1, PPP1R1B, FOXI2, KIF4A, FAM216B, ZNF695, TSC22D3, CLIC5, VGLL1, GPR12, GPR17, GAPT, ECRG4, NELL1, MMRN1, DNMT3B, CFAP46, RGCC, TICRR, FHL5, SFTA2, CSAG3, HLA-DQB2, GIP, HOXB9, COCH, EDN3, TMEM132D, PLA2G2A, RFC4, APOD, MAGEA3, TRIM15, ABCA13, GNG4, MALRD1, C13orf46, RAB44, LHCGR, CTAG2, TBX4, ERCC6L, RTN4RL1, ANKRD66, PLOD2, HNF1B, MCM2, SLC22A3, ALOX15B, PCLAF, ADRB1, CFAP276, SBSN, SPMIP8, AQP5, SOSTDC1, ADAMTS20, RUMY3, LPL, HASPIN, SHCBP1, CPS1, HPGD, TCF21, CDCA8, MTFR2, PRSS3, FANCB, PLA2G12B, ABCA6, CEACAM8, NR3C2, IRX6, ZMYND10, H3C2, TYRP1, GCSAML, TM4SF4, DNAAF1, SMKR1, CKAP2L, MGAT3, CYP2F1, NIBAN3, HBB, CXCR5, GPD1, HYDIN, CAPSL, TRIM71, NXPH4, DRD1, GTSE1, F13A1, SPATA18, HROB, ALOX15, TPPP, CFAP221, MUCL3, GPM6A, CCL19, SCN7A, ZYG11A, PITX1, FCN3, NXF3, PGM5, SACK1D, MUC15, LYZ, ABCA8, DLL3, HHIPL2, DNAI3, DPYS, CD1A, AKR1B10, PTGDS, WNT3A, GUCY1A2, MROH9, WIF1, CHIA, ITIH5, ERN2, ART4, ITGA8, A2M, ITLN1, EGR3, CDH7, CR2, SELP, STC1, FCRL3, OGN, PTTG1, ALKAL2, PTPRQ, CD207, BUB1B, MEOX1, GABRA3, AURKA, CFAP90, GRIN2A, SHROOM4, OR51E1, FGF5, POLE2, HMGA2, HOXD11, IYD, TRIP13, SHH, LHX2, SYNE1, SELENBP1, DES, HOXD1, NCAPG, BAAT, SLC6A20, HS3ST2, AR, LRRC18, ANGPTL7, MAGEC2, C1orf141, NECAB2, NEXMIF, TNNC1, LEFTY2, ZBTB16, OTC, KIF23, HLA-DQB1, VWA3A, FDCSP, RAD51, ORC1, HJURP, C10orf67, NR0B2, ADGRF5, HOXD10, TGFBR3, MAGEC1, CADPS, RGS13, NPR1, CCNB1, KPNA2, MCM10, CD1E, SYNGR4, IGSF9B, ITLN2, SNTN, SCGB1A1, B4GALNT4, FMO2, SP9, TNFRSF13B, TMEM212, INMT, IL13RA2, FAM81B, PI16, NR4A3, AADAC, SFTPD, CWH43, KIFC1, IQGAP3, PRDM16, COL14A1, PTPRN, SCGB3A2, ADGRA1, KLHL33, IL5RA, INSL4, EME1, CYP4F12, CLDN8, ANKDD1B, USP9Y, PKMYT1, KNL1, CCDC60, CDHR3, TPSAB1, LIN28B, CASS4, ERVV-2, FOXI3, NFASC, COL4A4, SPAG5, CTXND1, KIF18B, PACRG, SPAG6, HBA2, CTSV, RGS7BP, OR2B6, NGFR, C6orf118, MAP3K19, PITX2, MYH2, S100A7, CCDC170, PGR, ADRB3, NPNT, BCL2L10, KCNA4, IL33, DLEC1, EMCN, RNASE1, UBE2T, C7, ADGB, HOXD13, CLEC4F, HOPX, CKS2, KIF15, RAD54B, C1QL4, DUSP9, CDCA3, NKD1, CHRNA9, CAPN6, ZSCAN4, PRAME, PGC, SPIB, RS1, RGS5, PLCXD3, FGF10, RGS6, INHBE, CDKN3, TEK, SYT15, AOC3, CNR1, MACROD2, SERTM1, CLEC9A, GJB1, DUOXA1, SULT1C2, ATP13A4, GSTA3, SERPINB5, RAD51AP1, CNGA4, DLGAP5, UBE2C, E2F8, CENPM, ANKFN1, MS4A15, SOHLH1, NFIX, GPR19, APOH, SCN2B, IGSF10, DUSP1, CLDN18, DRP2, MAPK10, CROCC2, ABI3BP, FOSB, MFAP4, DTHD1, EPHA6, SEC14L3, PIP, SFTPA1, PLAC1, SHISA3, RIMS4, MAGEA12, SIGLEC6, CCNE2, BPIFB1, TMEM163, PAX7, MEGF11, HMCN2, ABCA9, KIF18A, POLQ, CTSH, CACNG6, RAB3B, HOATZ, MCM4, CALCA, ALPL, DNAI2, MYBL2, ADAMTSL2, SERPIND1, CCL7, RSPO1, VGF, C3, ZNF385B, MEGF6, RSPH4A, PLK1, SPC24, SCARA5, ANGPT4, SLC5A9, PEBP4, HSD17B6, CIBAR2, FGL1, FOS, COL11A1, KISS1R, AGER, HCN4, RSPO2, HMGCS2, GDF10, KCNA5, NR0B1, NMUR2, SYNDIG1L, MELK, BLK, GAS2L2, PAX5, FRMPD4, CHIT1, C16orf89, CLU, TRIM63, PCSK1, INA, ZDHHC11B, H2BC17, CDC20, SP8, EXO1, SPC25, LRRC52, C12orf56, ALPP, CHRNA2, CXCL14, NLGN4Y, ZNF280A, POPDC3, SHOX2, SGCA, MAMDC2, ANKRD18B, LMO3, NUF2, DIAPH3, RPS4Y1, FOLR1, KIF1A, CFAP47, FGB, ETNPPL, COL19A1, SGCG, ABCA3, CHRDL1, FABP4, SFTPB, INSYN1, HOXD12, CMA1, CD22, CGREF1, LUZP2, TESMIN, RXRG, MRC1, SLC6A4, HABP2, CHRNA5, FCGBP, MAOB, CFAP91, FCER1A, ADRB2, SCGB3A1, TERT, AURKB, CPN1, GGTLC2, DEPDC1B, RRM2, LRRTM1, TROAP, RGS22, IL37, ISM2, CENPA, ERVFRD-1, FOXQ1, MYBPHL, LRRC71, TPPP3, DNAH6, HHIP, CPAMD8, PKNOX2, ZWINT, MC5R, DNAH9, TTLL10, CASP14, H2BC9, CCNB2, HMMR, ARTN, GLB1L3, CEP55, SAXO2, CD1C, HMGCLL1, CCL17, PRR11, PLA2G4F, LRRC74B, NKAIN1, CDH18, CYP4X1, GAL, PRMT8, NEIL3, CDH19, IGF2BP1, HHLA2, MAGEA10, THSD7B, ARL9, ABCA10, LGR6, SCN1A, RHOV, ADAMTSL3, TEKT1, NR4A1, MAGEA4, GALNT16, ODAM, CLXN, ARHGEF39, PARPBP, CHRM1, IVL, BTNL9, COL4A3, PLD4, CLDN2, TRPA1, RCOR2, UCN3, HMCN1, CTSE, DNAI1, CENPU, RASGRF1, KCNJ5, IGFN1, SPARCL1, CPA4, EGR1, OGDHL, TMEM232, NEK2, SFTPA2, MGP, CNKSR2, DNA2, MORN5, TSLP, SH2D5, PLK4, MS4A2, TMEM119, RSPO4, LSAMP, DMBT1, KIF14, SCNN1B, ECT2, SFTPC, MMP28, ASF1B, DNASE2B, PWWP3B, AQP3, SLC14A1, EIF4EBP1, DSCC1, MS4A1, GBX2, PLA2G1B, BIRC5, TMEM100, MYH11, SFRP5, LTBP2, CDT1, RDM1, CYP24A1, BCHE, LHFPL3, PIMREG, H1-5, CRTAC1, PBK, CKS1B, PCDH11X, SYT8, MASP1, ATOH8, HR, DEPDC1, NPW, ERBB4, ADH1A, CASQ2, VAX1, CEACAM6, GLP1R, RIPPLY3, CFAP107, CFAP100, NTRK2, GFRA2, DNAAF6, SPOCK1, VIPR1, MUC21, FAM3D, IGF2BP3, CCL26, KLHDC7A, CIP2A, TNXB, GGTLC1, IL36RN, C8B, CDK1, PIGR, DNASE1L3, AFF3, MYH1, RETN, ADH1B, RAD54L, RYR2, DRC5, NTRK3, PCSK2, COL6A5, NDC80, SLC26A5, VIL1, SERTM2, VEPH1, UPK3B, CENPK, CDC6, RUMY4, UHRF1, C1orf87, MS4A8, KIF20A, SPTLC3, PIF1, OVCH2, P2RX2, NOS1, TOP2A, KIF2C, CFTR, RASGRP2, SLC5A8, CHEK1, RAI2, CNMD, SLC5A7, ACRV1, SLC46A2, MAGEB2, UGT3A1, ROS1, FOXA2, LRRN4, CH25H, PRG4, MARCO, UTY, P2RY12, TCEAL2, F2, ZFP36, GATA5, AGBL1, ADAMTS8, FAM133A, HDC, SSTR1, SLC16A12, SLC27A6, RHEX, ALX1, SEC14L6, HIF3A, TEDC2, CTSG, CASR, MS4A4E, PIEZO2, KCNK3, FCAMR, DUOX1, PLP1, DTL, CX3CL1, ADRA2A, GPC3, SGO1, SLPI, TMEM252, MT1H, MAGEA1, WSCD2, HHATL, IRX1, GRIK4, APCDD1L, BRIP1, CFAP77, TMPRSS2, TPSB2, LAMA2, AARD, SVEP1, GRM7, ACKR1, SCN4B, LGI3, TMEM132E, ADGRD1, CA4, HLA-DOA, ASTN1, FAM107A, SRL, CAVIN2, CD300LG, PREX2, MLLT11, RXFP2, AZU1, TNNT1, CFAP95, UBE2S, EDNRB, PRR20G, COL21A1, CCDC190, TSACC, TRPV6, FOXM1, C1orf116, IRX2, CDC45, PENK, DDN, MYOC, ADAM2, CSAG1, GPIHBP1, ANKRD29, GLDC, RRAD, CABCOCO1, FCER2, SAPCD2, MAGEA6, CDCA2, CYP4B1, GINS4, STRIP2, TK1, E2F7, BUB1, AQP2, TTC29, OMG, MMP12, KNDC1, CNR2, SLC22A31, CYBRD1, ICAM5, JCHAIN, TSPAN19, CPA3, COL6A6, ENAM, MSLN, KCND2, ACADL, RIC3, TTK, AGTR2, CLSPN, ELOVL4, SPINK5, FREM2, ABCC2, SLC1A7, GRIA1, RGS20, GGH, RUMY1, CNTFR, CAPN8, CADM3, AQP1, CYP2B6, BARX1, CX3CR1, DPEP2, CST5, GINS1, XRCC2, AUNIP, ZBBX, COX7B2, ARHGAP40, PTPN13, TMEM132C, STXBP5L, OVCH1, CENPE, CAV3, CRYM, CYP4A11, PFN2, CLEC3B, ELN, HLA-DRB5, TNR, TRHDE, FAM111B, PLPP4, PRX, VWC2, LRRC31, KCNE1, ASPM, EPHB6, ADRA1A, DDX3Y, ORC6, ARC, SGO2, DNAH12, ZFY, PAH, STMND1, CORO2B, SLC6A15, KCNJ15, IHH, CCNP, MCEMP1, CFAP73, SLC34A2, IL33R, SKA3, LRRK2, CPB2, MAD2L1, ITGA9, CDO1, FOXD3, HPGDS, CRABP1, HPDL, STEAP4, PODN, CYP2A6, ENTREP1, CHP2, ADGRF1, LTF, GINS2, HPSE2, AGR3, TEX15, C11orf97, EIF1AY, FAT4, LAMP3, RTBDN, ECT2L, CDC25A, WNT7A, APOBEC4, SLIT3, SCML2, ARHGAP11A, CYP4Z1, CACNA2D2, CD1B, CCNE1, CFAP57, DYNLRB2, LRRN3, TUBA4B, CIMIP1, TEX48, HOXA11, ACTL8, TEX19, C6, C22orf15, LCN10, CIMAP3, PTH1R, CALCB, SRD5A2, FCRL1, ESPL1, ACSM5, MYEOV, SLC26A9, E2F1, CENPF, CHI3L2, GDF7, CACHD1, BMP3, TPX2, CCNA2, SYT5, ANGPTL5, SCTR, NCAPH, VWF, GKN2, PTPRT, YBX2, RIMS2, CHST9, DLX2, AKAP14, ESCO2, CA10, C5orf34, CD40LG, LRRC36, SLC2A1, CENPI, OBP2A, DRC1, C1QTNF7, VSIG2, KLF2, ATP1A2, CDHR4, NEDD9, ABO, C8orf34, RETNLB, VEGFD, RACGAP1, CFAP65, C1QL1, NDNF, GFY, SLC8A3, DDIAS, CFAP97D2, CDCA5, NWD1, CFAP61, TMEM130, NKX1-2, ASPA, ITIH3, SH3GL3, CAPN3, HTR2C, AQP4, MKI67, PEG3, ST8SIA6, RUMY2, CCR6, ROBO2, RP1, KIF11, HLF, SPMIP6, PLA2G4E, UNC45B, TCL1A, SLIT2, MYOCD, ANLN, CCL14, PSAT1, HOXA10, CDC25C, PNMA8C, ERICH3, LIN28A, AMPD1, CA3, KIAA2012, SORCS1, STYXL2, XCR1, WDR38, P3H2, B3GNT4, LMNTD1, F11, ANGPT1, CBLN4, NAPSA, GFRA1, OLFM1, NTNG1, PZP, CCDC141, OIP5, COLEC12, JAML, C4BPA, CNTN6, FHL1, ACTN2, EEF1AKMT4, HILPDA, CIMIP6, MAP1LC3C, ELANE, PCDH15, CLGN, PSRC1, SUSD2, DLC1, SMIM45, CCDC150, PRELP, CENPW, CGA, UCHL1
Column: Table_1.xlsx-Sheet1-Differentially_expressed_genes_between_Cluster1_and_Cluster2
Caption: we analyzed the differentially expressed genes (DEGs) between the two clusters (p < 0.05, **Table S1**)  Differentially expressed genes between Cluster1 and Cluster2  Click here for additional data file

Paper: PMC10110836
